Paper: PMC12891677
Gene lists read by software from the paper's tables and supplementary files (Rummagene). Names were converted to human gene symbols, whatever the organism studied; row order is not kept.

Column: 41467_2026_68943_MOESM1_ESM.pdf-0-S3-4
Genes (6): RPS15 RPS19 RPS13 RPS17 RPS16 RPS18
